Paper: PMC8817886
Gene lists read by software from the paper's tables and supplementary files (Rummagene). Names were converted to human gene symbols, whatever the organism studied; row order is not kept.

Column: 1498525.f1.docx-2-Node
Caption: Table S1a: significant DEmiRNA in periodontitis (GSE54710). Table S1b: significant DEmiRNA in H. pylori-infected gastric tissue (GSE32174). Table S2a: shared-DEmiRNA-gene network interactions. Table S2b: KEGG pathway enrichment analysis of shared-DEmiRNA-gene network. Table S2c: reactome pathway enrichment analysis of shared-DEmiRNA-gene network. Table S2d: GO–biological pathways enrichment analysis of shared-DEmiRNA-gene network. Table S2e: GO-molecular functions enrichment analysis of shared-DEmiRNA-gene network. Table S2f: GO cellular component enrichment analysis of shared-DEmiRNA-gene network. Table S3a: shared-DEmiRNA-TF network interactions. Table S3b: KEGG pathway enrichment analysis of shared-DEmiRNA-TF network interactions. Table S3c: reactome pathway enrichment analysis of shared-DEmiRNA-TF network interactions. Table S3d: GO-BP pathway enrichment analysis in shared-DEmiRNA-TF network interactions. Table S3e: GO-molecular functions enrichment analysis in shared-DEmiRNA-TF network interactions. Table S3f: GO cellular component enrichment analysis in shared-DEmiRNA-TF network interactions. Table S4: shared-DEmiRNA-compound network interactions  Click here for additional data file
Genes (105): ABCF1 ABL1 ACLY ACTB ADAR AGO2 ANKRD36 ANXA11 ANXA6 AP1G1 ARHGDIA ARPC1B ATF7IP ATN1 ATP1A1 ATP2A2 ATP2B1 BACH1 BAG2 BDNF BRD2 BTG2 CANX CAPRIN1 CBX5 CCND1 CCNT2 CDC25B CDC42 CDK6 CLTC CMPK1 COL3A1 CREBRF DDX6 DNMT3A DNMT3B DST ECE1 EDA2R EEF2 EFNB1 ELK4 ERF FBN2 FBXW7 FJX1 FLNA FOXO1 FOXO3 GLUL H2AX HDGF HMGA2 HNRNPA0 HYOU1 IFNAR2 IGF1R IRAG1 IRS1 ITGB4 ITM2B JARID2 KRAS LDLR MAT2A MDM2 MEIS1 MMP9 MTR MYH9 NFIA NTRK3 OAZ1 OCRL PARP1 PEG10 POLR2A PTEN PURA RBM23 RCC2 RHOB RUNX2 SCD SERBP1 SKI SLC7A5 SMAD2 SNRPD3 SOX4 SPAG9 SPARC SRCAP STMN1 SUCO TFAM TNRC6A TP53 TSC22D3 YY1 ZEB1 ZNF226 ZNF460 ZNF711

Column: 1498525.f1.docx-8-Node
Genes (10): CEBPA CEBPB EZH2 HDAC4 HIF1A MITF MYC RELA RUNX1 STAT3
